Source: Rummagene, which extracts columns of genes from supplementary tables. Genes are given as human symbols even where the study used another organism, and not in the table's order.

Genes (8): BCR, IL11, IL2, IL3, IL4, IL5, IL6, TNFSF11
Column: v1.xml-Table_2-Pathway_name

Paper: PMC11293338
